Paper: PMC3213465
Gene lists read by software from the paper's tables and supplementary files (Rummagene). Names were converted to human gene symbols, whatever the organism studied; row order is not kept.

Column: e-67-o2010.pdf-3-N1
Genes (14): C12orf57, PLAC8, SUPT20H, BBS9, C3, C5, C9, C6, NUCLEOLIN, C2, TBL1XR1, C7, POLR3H, C4A
